Gene lists read by software from the paper's tables and supplementary files (Rummagene). Names were converted to human gene symbols, whatever the organism studied; row order is not kept.

Genes (207): ABCC3, ACVR1C, ADCY2, AMER3, ANKDD1B, ANKRD18A, AP3B2, ASCL1, ASTN1, ASXL3, ATCAY, ATP10B, ATP2B3, ATP8A2, B3GALT1, B3GNT3, B4GALT1, BPIFB2, BRIP1, BRSK2, C10orf71, C14orf132, C1QL1, C1QL2, C9orf152, CACNG2, CACNG4, CALML3, CAMK2B, CAMK4, CARD6, CCSER1, CD180, CD1A, CD2, CDK5R2, CDSN, CENPF, CHD5, CHGB, CHRNA5, CPE, CREB3L2, CREB5, CTSS, CXCL10, CXCR1, DISP2, DISP3, DLK1, DRAXIN, DRC5, EDN1, ELOVL4, ELP4, EPHA2, FAIM2, FAM171B, FASN, FBLL1, FOXG1, FOXI2, GABRQ, GALNT13, GARIN1A, GJD3, GLP1R, GNAZ, GPR158, GPR88, H3C1, H3C2, H4C1, HCN4, HDGFL3, HFE, HKDC1, HLA-DRB5, HMX1, HMX2, HOXD13, HRH3, HRK, HSD17B2, HSPA2, HTR1A, ID4, IGFBPL1, ILDR2, INHBE, INSM1, IPO5, ITGB4, JAKMIP2, KANTR, KCNB1, KCNC1, KCNH5, KCNJ6, KCNK10, KCNK3, KCTD11, KIF1A, KIF5A, KIF5C, KLHL14, LAMC2, LHX2, LMBRD2, LRRC55, LRTM3, LYN, MAB21L3, MACC1, MALL, MAP1B, MAPK4, MARCHF4, MARCHF6, MGAM, MOB3C, MPPED1, MPZL2, MUC5AC, MYEF2, NACAD, NALF1, NEURL1, NEUROG2, NHLH2, NHSL3, NKAIN1, NLGN1, NOTCH2, NOVA1, NPTX1, NSG2, NUDT11, OAF, OPRD1, OR52I2, P2RX7, PCSK1, PCSK1N, PDCD1LG2, PDE1C, PDE7B, PHACTR1, PHYHIPL, PIGR, PLA2G4A, PLCG2, POU3F1, PRLHR, PROCR, PROX1, PTPRZ1, RAB39A, RAB3B, RASL10B, RNF130, RNF157, RNF213, RPRM, RPRML, S1PR3, S1PR4, SCG2, SEC11C, SELL, SERPINH1, SH3GL2, SHE, SLC13A3, SLC15A2, SLC28A3, SLC6A14, SLFN5, SLITRK1, SMIM31, SOWAHA, SPIN4, SSBP2, ST8SIA2, ST8SIA3, ST8SIA5, STAT1, SVOP, SYT14, TCEAL5, TINCR, TLR6, TMEM151A, TMEM213, TNS3, TOP2A, TOX, TPBGL, TPPP3, TRIM9, TRPV2, UBE2QL1, XBP1, XKR7, ZG16B, ZIC2, ZNF483
Column: CTM2-14-e1683-s001.xlsx-Table_S3-Unnamed_2

Paper: PMC11089080
